Paper: PMC7897335
Source: Rummagene, which extracts columns of genes from supplementary tables. Genes are given as human symbols even where the study used another organism, and not in the table's order.

Column: v1.xml-Table_4-Gene_name
Genes (17): SH2B2, JAK2, TLR3, TNFRSF14, PDCD1, ATG5, IL1RAPL2, NCR1, COLEC12, LAMP2, TLR5, S100A12, CD5, ITGB4, JAM3, TREM1, C8G
